Source: Rummagene, which extracts columns of genes from supplementary tables. Genes are given as human symbols even where the study used another organism, and not in the table's order.

Genes (6): APOBEC3B APOBEC3C APOBEC3D APOBEC3F APOBEC3G APOBEC3H
Column: gkz1164.nxml--Protein_preference
Caption: an open, stem, bulge or loop context (Figure 5). Results are summarized in Table **6**  Comparison of APOBEC3 protein deamination preference activities from cell lysates in oligonucleotides with TC targets having different DNA secondary structuresaA3AA3BA3CA3DA3FA3GA3H

Paper: PMC7026630
